Paper: PMC6282170
Gene lists read by software from the paper's tables and supplementary files (Rummagene). Names were converted to human gene symbols, whatever the organism studied; row order is not kept.

Column: v1.xml-Table_E1-Target
Genes (8): CD8A IL3RA CD19 CD4 FCGR3B PTPRC CD14 NCAM1

Column: v1.xml-Table_E2-Marker
Genes (5): CD63 CD14 IL3RA ENPP3 CD19

Column: v1.xml-Table_E3-Marker
Genes (9): CCR4 CXCR5 IL10 IL4 IL13 IL7R CD40LG CD4 CCR6

Column: v1.xml-Table_E4-Marker
Genes (7): IL10 CD40LG IL7R CCR9 CCR6 CCR4 CD4
